Paper: PMC10760047 (part 1 of 3)
Source: Rummagene, which extracts columns of genes from supplementary tables. Genes are given as human symbols even where the study used another organism, and not in the table's order.

Column: media-1.xlsx-Sh-1_Fig1D-Unnamed_3
Caption: known SQSTM1 interacting partners like KEAP1, PRKCI, NBR1, Ubiquitin and others (Figure 1E and **Supplementary Table 1**)
Genes (1610): RPL10A, VDAC2, EIF5B, EIF4A2, PKM, RAB3GAP2, HADHA, SPTAN1, CAPZB, AARS1, DSG2, BTF3, HINT1, USP10, MYH9, TJP2, ALYREF, NEMF, TTLL12, POLR2A, DDX39B, HADH, SPTBN1, S100A8, SEC24C, POF1B, EIF3E, RPL35A, TUBA1B, VPS33A, SF3B2, PYCR1, TOP1, SF3A2, SMARCA5, RIF1, LDHB, EEF1A2, LRATD2, CCT3, TMPO, SERPINA12, C1orf198, PHGDH, BCAS3, AGTPBP1, PSMA6, NAT10, NDC1, ZNF207, KIF23, TUT4, NPM1, DDX6, GSK3A, ELP4, AQR, PIK3R4, SF1, AMOTL1, CHMP4B, RPAP3, NMD3, SRA1, RPL18A, LBR, EXOSC6, CNOT4, ELAC2, IRAK4, CELF1, CKB, ANKRD28, AP2A2, PDCD5, GLMN, RPS17, AFDN, DNMT1, NAE1, STAM, DDX27, G3BP2, ANKHD1, DYNC1LI1, SMC4, CYB5R3, DNAJC2, SAMHD1, RIPK1, IGF2R, USP9X, NRBF2, HAUS6, ACIN1, RPL27, IGF2BP1, ALOX12B, EIF4A3, TECR, FARSB, NUDT5, ERCC6L, PKN2, TCOF1, AAK1, GPBP1L1, PRPF4, FXR1, SLC3A2, SRPRB, SEC23B, GGA1, RPS13, IMPDH2, PSMD1, ATP5PO, TAF2, PDIA6, MFAP1, RUVBL2, TAB1, TRAP1, NUMB, CBX3, EIF2S2, TALDO1, CWC22, MAP4, USO1, PXN, CFL1, PSME3, DARS2, NCAPG, DCD, UQCRC1, NDUFA10, DEPDC7, MRPL19, RPL24, SEC61A1, STAT1, CYLD, CBLB, TLN1, RIOK1, NACA, FAF2, PRP4K, ACSL3, DDOST, GTF3C5, ACOT13, XPOT, NT5DC1, CAD, KIDINS220, HMGCS1, SCYL1, MTDH, NUDT1, AP3D1, ABCF3, CUL3, VIM, RBM25, SNW1, ARHGAP17, GFM1, TM9SF3, MT-CO2, PLIN3, PYGB, SERPINB3, RPAP1, GLOD4, ARL1, TNIP1, RARS1, USP7, NUDT21, SCYL2, EIF2B4, RAB10, HNRNPM, GANAB, AZGP1, HNRNPF, DDX47, GPI, CTCF, SFPQ, MED15, PLS3, TIPRL, STX5, ANXA6, COPS5, MAP2K2, TTK, DNAJC11, TFRC, MGST3, PPAT, FLOT1, CAPN7, GPBP1, SAFB, SDCBP, HEATR5B, ATP6V1H, CISD2, SURF4, CCDC43, MAPRE2, DDX20, RPF2, HUWE1, NXF1, GAPVD1, OCRL, DCPH1, ETFA, VPS37A, OAT, CCDC124, NOL10, ZNF638, CEP85, CIP2A, TRIM9, PSMB4, CLPB, BUB3, DKC1, POLD3, GTF2I, ZC3HAV1, PPM1G, SNRPD3, TXNDC9, RPL6, CEP170, NOL9, WASL, EPS15L1, MCCC1, FBRSL1, TRIP12, KIAA1671, ZNF22, DRG1, DNAJC8, NANS, SRP72, PRKAR2A, TXN, RPL18, RPL34, ELOA, SHB, CEP41, NAA50, TAX1BP1, DEK, DDX1, CCT4, FERMT2, PSMG1, TTC1, NDUFA13, CSDE1, PPIL4, SEH1L, RBM10, HSP90AB1, PTBP1, RPL21, HNRNPH2, FASN, MYO1C, EPB41L3, HK1, MARK2, NOB1, DNM1L, RRM2, EIF2D, NUP37, AP1S2, COPG2, BCOR, BIRC6, DNAJC13, SECISBP2, CLINT1, RABL6, SMARCA4, MRPS16, WDR18, HAT1, CDV3, RCC1, XRCC5, PCNP, UBR4, DNAJA1, CALML5, AP3B1, YKT6, SSRP1, CEP164, SMG9, DDX42, PARP1, GAK, TSFM, RPL5, CCT8, RPS8, DNAJC9, GLO1, GNL3, CCDC102A, RAB14, PDS5A, ZNF629, MRPL14, RSRC2, HSP90AA1, RAVER1, PPP1CB, TSN, FH, SNRPF, CAST, CLTC, LUZP1, ABCD3, COPG1, MKI67, MON2, MCM7, PSMA4, RECQL, YAP1, PNP, PCCA, RUFY1, CNOT1, PRPS1, MEIOC, MRPS9, GPATCH8, CDC73, ATIC, RP9, CCDC50, SRP68, FAM193A, AGFG1, NCBP2, PRPF3, DPYSL5, LARP1, ZC3H11A, ARFGAP2, KIF2C, STUB1, KANK1, RPS6KA3, PRKDC, PWP2, RAB3GAP1, BCR, HSPA4, ALDOA, PRRC2C, SLC25A1, CDKN2AIP, KRT19, RRS1, DDX17, ANXA7, LRPPRC, AP1M1, SAMM50, TYMS, SEC23IP, CCDC138, SART3, SLC25A4, SRSF11, ALDH18A1, MRPL45, MGST1, EBNA1BP2, SRPK1, APBB1, CWC27, GSTO1, BPNT1, SPDL1, NSF, DCAF7, TNPO1, RPL9, PSMA1, RBM39, MRTO4, SEC22B, ZCCHC17, DYNC1H1, NUDCD2, HNRNPU, PHB1, ECHS1, CNN3, PEX5, RFC5, RAPH1, S100A9, LUC7L2, PFAS, GTPBP4, PC, ARL8A, TARS2, SH3D19, WDR44, AAAS, HAX1, MALSU1, CWC15, PSMC6, NUP160, MCM3, ILF2, GTF3C2, DHX36, TCP1, BCCIP, SLTM, NAMPT, EFHD2, BLVRA, BOD1L1, SNRNP70, DPYSL2, NUP50, CLIC1, DCTN4, KCTD3, TUBB4A, ZMYM4, RPL12, NYNRIN, DARS1, TGM3, OTUB1, OLA1, RCC2, DIMT1, RNF214, ATXN2, UTP14A, AMPD2, PPWD1, UGP2, RRM1, NECAP2, SH3PXD2B, P4HB, PGAM1, WDR43, USP5, PPP1R13L, HSPA5, AHSA1, EIF4G3, CSPP1, PRPF6, NOPCHAP1, NHLRC2, MEPCE, LARP7, HNRNPD, NEFM, SLC29A1, NSUN2, MED1, IPO7, RBM34, WBP11, PRPSAP2, TUBB6, CPSF6, MTHFD1, TMED10, H3C15, WDR46, MOV10, MRE11, HNRNPL, PSMB1, SRRT, TACO1, EIF5, ARPC1A, IARS2, PDLIM7, PUF60, KRT6B, CEP350, API5, ZFR, RPS16, RPL27A, PTPN14, CUL1, HSPA8, CNOT8, ZC3H15, TP53, VDAC3, REPS1, BCAP31, RFC4, ANXA5, TPR, PUM3, RPS14, ACOT9, VCPIP1, PRKCI, TMEM160, CBS, TPD52L2, DCUN1D5, MYO1B, EIF4A1, NUP214, ACAT1, MACROH2A1, HNRNPDL, KHSRP, DDX41, MRPL16, NOP16, EIF3J, ATXN2L, MCMBP, EPRS1, SENP2, VCP, LYPLAL1, PJA2, VPS26A, BAZ1B, WRNIP1, DPH5, SAFB2, EIF4E2, PACSIN2, VBP1, SNX17, CORO1C, DOCK7, NSFL1C, RBM17, GMPS, CBR1, CDK12, SWAP70, AKAP17A, DCAF13, CHMP2B, NECTIN2, CTNNA1, EDC4, STT3A, WDR3, DIDO1, MIOS, RPL3, DNAJB6, GATD3, SLIRP, RNF25, RAB1A, PPP6R3, KPLCE, FARSA, THRAP3, SKA3, MRPS5, GTF3C3, SEC24B, SH3GL1, TIMM44, PSMA3, ARPC3, RFC1, SYNRG, IPO8, PRIM2, TP53BP1, CSNK1A1, NUP98, PPP1R12A, GSPT2, UBA6, SMARCE1, DHX8, PYCR3, ACLY, AP2A1, SLC25A6, XRCC6, TARS1, MELK, EXOSC10, USP15, NKTR, CLCC1, RTF1, RBBP7, NNT, AMOT, CHORDC1, HDAC1, RPL7A, HNRNPR, UQCRC2, ADAR, PSAT1, FKBP3, CC2D1A, EIF3I, CALD1, RPS11, NASP, SLC4A1AP, RBM15, ABCF1, ELP1, TUBA1C, TAB2, U2SURP, NOC3L, CCAR1, CNOT3, AIMP2, TOP2B, SQSTM1, TRIM28, DSG1, MAPRE1, SLK, WDR75, PRDX6, PCMT1, FDPS, HDHD5, VCL, LARS1, PKN1, CNOT10, LRRC40, CDK2, CAPNS1, PARD3, SPRTN, GART, HSDL2, ANKRD17, GRK2, CASP14, CDK4, PDLIM4, CDC27, NSA2, HNRNPH1, CHUK, MRPL43, DDX56, KPRP, GIGYF2, CKAP5, RIOK3, NCLN, SHC1, TPX2, RPS3, NDUFA9, CWC25, AMER1, MYCBP2, TRIP6, FAM120A, ANXA1, SBSN, RTF2, EPB41L2, GRWD1, JPT1, MCM5, PRDX4, PTPN1, EZR, SREK1, HSD17B4, MTA2, HP1BP3, HNRNPUL1, STEEP1, CDC5L, SPEN, FLII, PBDC1, DDX10, PSMC3, DDX21, EIF4H, VAPA, PPP6C, BAZ1A, AHCTF1, SNAP29, SLAIN1, IQGAP1, PRDX1, ESYT2, ABHD14B, PRPF8, CUL4B, SNRPD1, PFKM, USP39, KHNYN, XIAP, SHKBP1, MRPS34, KMT2A, LZTS2, PRPF19, EPN1, SAP130, GOT2, MYL6, HADHB, RBM22, LPP, IDH3A, ARID1A, CARM1, PAPOLA, SREK1IP1, CANX, TUBB, FTSJ3, CTTN, SF3A1, ABI1, ATAD3B, NUP205, IGF2BP2, DDX23, TGM1, ABLIM1, SFN, EEF1D, SLC1A5, TBCE, SLC16A1, PSMD2, SLC25A3, TJP1, ANAPC10, VIPAS39, FLNB, TRIP13, TOR1AIP1, CNOT2, DPYSL3, CTPS1, RNH1, IDI1, NUP188, PAK4, PDLIM5, IRGQ, ACACA, KIAA1191, PQBP1, CCT6A, EIF2AK2, TOP2A, STRN, NUFIP2, MRPS22, ARG1, SETD1A, HCFC1, RPL32, NKRF, BCLAF1, EXOSC4, ORC2, TUBGCP2, NCOR1, FBL, GCN1, SSB, SEC23A, FCF1, RPS9, FUBP1, RPL8, ANAPC1, RNF2, SMAP1, TTC4, SNCA, RBMX, SLC37A4, EIF3M, LASP1, ABRAXAS2, DHX29, FEN1, NUP153, MCM6, KLC1, CCNB1, PFN2, SNX1, RPS12, PSMC5, RTRAF, RBM14, HSPA9, AP1B1, MAP7D3, GPHN, ARHGAP1, DDX18, PPA1, PCBP2, PYCR2, RHEB, WDFY1, RO60, TUBB2B, EIF3A, H4C1, RACK1, ARFIP2, PSMC1, PSMD7, SEC16A, MPG, RNF40, DYNC2H1, ZC3H18, ACTR1B, PGK1, FAU, PPIA, NCDN, TMEM33, MAGED2, RPL11, DRG2, CTU1, RPS19, MB21D2, IRS4, HK2, CDK5, ZNF280C, PSIP1, FXR2, RAB5C, TKT, EGLN1, ENAH, STRAP, SMG7, EPS15, EIF3L, NIPSNAP1, TP53BP2, FHL1, RRBP1, NAP1L4, MRPL15, DHX16, SYNCRIP, U2AF2, NDUFA6, CORO1B, CPEB4, NOP56, DBNL, PDLIM3, HELZ, MSH6, ADSL, ASCC3, RRP7A, ATP6V1A, STOM, TIMM50, TCEA1, GALK1, TEX10, AURKA, PTGES3, CHD4, SUB1, UPF1, MRPS27, FUBP3, HNRNPK, BUB1B, PPIG, COLGALT1, CPSF7, RPS24, PLK1, GSPT1, NARS1, KLHL9, ADD1, CHAMP1, FKBP4, NUB1, CCDC47, CTBP2, CFAP36, UBE2M, SEC63, PGAM5, SUCLA2, SON, DDX5, NSDHL, KEAP1, HYOU1, RAB1B, PABPC1, DHX15, USP54, YBX1, SYTL4, RANBP1, HTT, EEF1B2, HMGB1, SEC11A, TRMT1L, RPL37A, VARS1, GSDMA, TNRC6B, GEN1, RAN, NAA10, MDC1, NEFL, RPS6KA1, CCT2, PSMA5, RPN2, YWHAQ, EIF3F, CAMK2D, COIL, LZIC, ATXN10, PKP1, DIS3, CPNE3, ZNF598, RPL7L1, ARHGAP35, CLUH, ZC3H14, TBK1, MAVS, FSCN1, ARFGAP1, HDLBP, PUS7, PTCD3, WIPI2, C1orf35, DCTN2, PRRC2A, DIAPH1, MACROH2A2, POLR2B, CASP3, ZFYVE16, TANC1, RPL15, WDHD1, RNF113A, PATL1, SYAP1, FUS, AP3M1, LRBA, COPA, PFKFB2, EIF2A, RBM28, PFDN2, EIF3H, MTA1, SDHA, MAGED1, RBM26, DUT, HACD3, RPS5, ANLN, RALY, PRPF38B, EIF3G, TK1, LRRFIP1, HSP90B1, PTPN11, SF3B3, EIF4G1, EIF4E, CNN2, EMD, PSMD4, CCT7, PGD, RTCB, PFN1, CCNT1, RPL14, KIF11, RPS28, ARAF, SMC3, MRPL13, MRPL38, RPN1, EIF4B, DNTTIP2, EDF1, UBE2T, PANK4, FANCI, HSDL1, KPNB1, MSH2, SNX6, GATAD2A, PTPN23, CTNNB1, ATP2B1, NDRG1, HLTF, PRRC2B, RPS18, PDCD11, PLEC, OGA, SF3B1, RPS3A, PPID, ELP3, SNRPD2, ZRANB2, CNOT12, RPS6, GNL3L, CKAP4, DNAJB1, EFTUD2, NUP133, DHFR, LIG3, HNRNPH3, EIF4G2, RPS2, PES1, CTSD, GPKOW, HBS1L, PNO1, SLC25A5, CIAPIN1, REPIN1, SMCHD1, TMX1, NIPSNAP2, PDLIM1, MYBBP1A, DSC1, PPP2R5D, GAPDH, N4BP1, LDHA, IGBP1, ACTR2, MRPL23, MRPS12, RPL19, NFX1, PAICS, COPB2, ZFAND5, CCDC148, POLDIP2, NOP14, RPS27A, KHDRBS1, MRPS31, ZCCHC14, COPB1, UTP15, NOM1, NUP155, MATR3, WARS1, BLMH, NCAPD3, PHF6, ACO1, SART1, RPS15A, GTPBP1, DDX46, UBAP2, RANBP2, IRAK1, DICER1, DPH7, TNRC6C, ENO1, UBA2, NUMA1, SARNP, KPNA2, YTHDF2, RPLP2, RPS25, NONO, RAB7A, CROCC, RPL30, H3C1, TFG, IPO9, EDC3, LMNA, UBAP1, NEDD1, POLD1, SRP14, SPAG9, TRIM25, ZC3HAV1L, CWF19L1, EIF3D, FAM50A, RDX, ARFGAP3, DDX31, RPL35, CCT5, HDGF, ENSA, RSL1D1, RPL38, MDH2, PELP1, ARPC2, SRRM2, MDN1, ABCE1, DSC3, NAA15, CSNK2A2, CAPZA2, OBSL1, TNRC6A, RPF1, HSPD1, HSPH1, BMS1, MSN, SEC61B, PLEKHA5, SLC25A10, HELLS, RPS7, SCO2, DDX52, NAV1, ARF5, YEATS4, ACTR3, ZC3H13, WDR36, DNM2, ZMAT2, GNB1, LATS1, TARDBP, NPM3, NUCLEOLIN, RER1, ATP5MG, TMOD3, GTF3C1, CRNKL1, MCM4, AASDHPPT, PPP1CA, ACO2, EIF2S1, SNX9, PABPC4, MPC2, DHCR7, NOP2, RNPS1, HNRNPAB, JUP, SLC25A11, NT5DC2, IK, DDX24, RRP12, GOPC, ABCB7, SERBP1, PPP1R10, PLAA, UBAP2L, XPO1, TAF15, LARS2, TOMM40, G6PD, PDHB, YWHAZ, SORD, RPL10, GNAS, SRM, NIFK, EPN2, NUP93, SMC2, KRR1, RPL36, CTU2, PDAP1, RPSA, TAGLN2, RPS27, CTNND1, SCAF11, ETF1, CYFIP1, BRD2, SRCAP, TPI1, CSE1L, CHD1, SBDS, PICALM, PCBP1, MTRR, STIP1, MIS18A, TSR1, COMMD8, PSMD6, ATP2A2, ALDH1A2, DHX37, MIB1, PSMB5, SEC31A, MYH10, NDUFA8, DBN1, BMP2K, COL22A1, CAP1, SPATA2, YARS1, SERPINH1, CDC40, CEP55, RPS23, BUB1, SRP54, RBM27, ARL6IP5, LSG1, ERH, EEF2, GATAD2B, G3BP1, IPO4, SERPINB12, COTL1, FAR1, RUVBL1, AP3S1, ECM1, AZI2, DLD, ATP5F1C, EHD1, DSP, NBR1, PKN3, SUGP2, XRN1, DHX9, NOP58, SHTN1, DDX54, TTC9C, AHNAK, HNRNPA2B1, LGALS7, PDCD6IP, HSPA4L, SIMC1, DFFA, SNX4, RPL31, TWF2, OTUD4, CAPZA1, AP2M1, GDI2, AGO3, CACYBP, RANBP3, SUMO1, ABCF2, SRSF6, RBM12, SASS6, PPP2R2A, RPL22, RAB21, STAU1, CHTF8, CEBPZ, PTBP3, SAV1, LYPLA2, PARK7, ZFAND6, SMARCC1, HMBS, SEC24A, FLNC, MTREX, TCF25, ROCK2, PUM1, DHX30, YWHAH, HSPB1, GTF2F2, TXLNG, MAP1B, PIK3C2A, SNRPA1, AKAP12, PNN, SSR4, RACGAP1, YTHDC2, FLOT2, FABP5, PRPF40A, LRRC47, MRI1, HEATR1, KPNA3, FAM222B, TUFM, UBA1, RPA1, PALLD, GEMIN5, KPNA1, TTF2, BOP1, HSD17B10, DLGAP5, ARL6IP4, GLUL, SUCLG1, PSMD3, PYGL, RPL7, PSMC2, STAT3, MCM2, MRPS2, SFXN1, CD2AP, SNRNP200, NOSIP, AP1G1, CLIC4, KANK2, SND1, STOML2, CHEK1, FASTKD4, PPME1, RANGAP1, ATP5F1A, GSTP1, FOXK1, MYO6, PDHA1, EIF3B, CUX1, TDP2, ARFIP1, RPL28, PELO, RRP1B, EML4, ACBD3, IST1, SMC1A, DDX39A, KIF5B, CDC25C, BYSL, PPP4R3A, GPRIN1, CSRP2, XRN2, CBL, POLR1C, PPIL1, MTR, TES, CMTR1, CAT, PSMD14, CAPN1, ESYT1, PRKRA, IARS1, TUBB4B, MPP1, ACOT7, TBL3, TAMM41, HDAC2, AGO1, ELAVL1, YLPM1, SRSF3, UBTF, DDX50, DCXR, ASNS, LARP4, RPL4, RPS29, SKIC2, RPL23A, LIMA1, SMAP2, STRIP1, SLC25A13, LTA4H, KARS1, SRSF7, SNX2, WDR33, RNMT, YWHAE, PAK2, HNRNPA0, LUC7L3, CAPRIN1, THOC2, LARP4B, AHCYL1, AGO2, ARCN1, SNX3, UTP6, AHCY, STK38, PDXDC1, POP1, RPS21, SUPT16H, SCRIB, TBL2, VDAC1, UNC45A, TMEM263, OTUD3, NOLC1, BRIX1, ZNF326, AIMP1, CAND1, ADNP, CDC37, CKAP2, XAB2, RSRC1, TBC1D15, MAP4K4, NDUFS7, ADD3, LRRC59, PRDX2, GSE1, TRMT10C, ILF3, UBE2L3, NPEPPS, COPS3, PHB2, MIF, YTHDC1, NCAPH, MLF2, AUTS2, UBE2O, PAPSS1, RPS20, NUDC, LTV1, SRPRA, SHMT2, EEF1G, ATP5F1B, RPL23, DHX38, MAD2L1, RAD50, AKAP11, TFIP11, DCP1A, EIF4ENIF1, GNL2, TCERG1, PHAX, ALMS1, PDIA3, UCHL1, SPART, STAMBP, STT3B, IMMT, CLASP2, RAB5B, HNRNPA3, CHERP, ZYX, KIF14, ZNF512, PSPC1, MID1, NUP107, BAG3, BRCC3, UTP18, LIMD1, FLNA, PJA1, CLIP1, TWF1, PSMC4, AIFM1, COPZ1, PTRH2, GFPT1, NEK1, NAP1L1, UQCR10, PRDX5, RPL13, SUGT1, APRT, PCNA, CCAR2, SNAP23

Column: media-1.xlsx-Sh-2_Fig1E-Unnamed_3
Caption: known SQSTM1 interacting partners like KEAP1, PRKCI, NBR1, Ubiquitin and others (Figure 1E and **Supplementary Table 1**)
Genes (1604): AMOTL1, FAF2, KIF23, SEC24A, MAGED2, SNX1, CLIC4, ANKRD28, CWC27, RPS24, CCDC148, NUMA1, TMX1, MRPL14, PTRH2, CUL3, RTF2, CNOT12, TAF15, CAND1, SCRIB, RPL36, RPL8, DDX5, MCMBP, SRM, PSPC1, HDGF, GAK, USP39, NAA10, SNAP23, PDLIM3, PCBP2, ELOA, BOD1L1, DNAJC13, MON2, AUTS2, PGAM5, SARNP, ACLY, HNRNPDL, ATIC, SEC63, TARS1, DDX54, ADD1, SREK1, MATR3, RPLP2, LBR, RPL11, BMP2K, SMARCA4, AGFG1, ABCD3, DDOST, PRRC2B, CAPN1, APBB1, COPS3, SUMO1, PACSIN2, SND1, KIAA1191, IK, PRDX1, RBM14, SEC61A1, BUB1B, CDV3, RNF214, NOM1, ASCC3, NDRG1, DDX39A, DHX15, FAM50A, GLMN, PNP, AP2A1, C1orf35, AURKA, SMC3, TRIM25, IGF2R, STAMBP, CEBPZ, IPO9, MCM5, CIAPIN1, RRM1, TUBGCP2, HK2, BTF3, CWC22, NUP133, AHNAK, AHCYL1, PSMB1, DDX56, EEF1G, NACA, SF3B2, WDFY1, TOMM40, LRPPRC, SNX2, ECM1, SHB, FOXK1, EIF4G2, RRS1, CDC40, COPZ1, SNRNP70, GNL2, DDX41, PSME3, STRN, GSPT2, CARM1, PPP6C, RPS21, PRIM2, NSUN2, RPS6KA1, ARPC2, BMS1, MAD2L1, PC, TXLNG, SEC31A, MRPS2, RPS6KA3, ARL1, SRPK1, BRIX1, ATP2A2, CHEK1, CBS, SLC16A1, LARS1, CTNNA1, DPYSL5, TNRC6C, CPEB4, ALMS1, USP54, FLNA, GPBP1, TOP2A, ETF1, GTF3C5, ZNF638, FBL, NKTR, ZC3HAV1L, CHAMP1, PICALM, GPRIN1, PES1, UBE2L3, PHGDH, MYO1B, MELK, PSMB5, PSMA5, SSB, TUBB, LZTS2, RFC4, RTCB, UTP18, EPB41L2, ECHS1, SEC23IP, HADHA, TOP1, CRNKL1, COPG2, HMBS, CHERP, EPS15, PSMC5, COPG1, STAT1, RPL19, SON, SHKBP1, STK38, SMC1A, USP9X, EPN1, NUP93, PSMD2, SRPRA, LRRC40, MRPS16, ZMYM4, NCAPG, DDX21, NECTIN2, DHX9, OCRL, NOLC1, RAB1B, YBX1, TP53BP2, TAMM41, SMARCC1, MARK2, EXOSC10, PPID, DPYSL3, XPOT, HMGCS1, SMC4, STAT3, SYNRG, RPL10, NUP155, CNOT1, ERH, TAGLN2, RRP12, NUCLEOLIN, MAVS, ABRAXAS2, MSN, TNRC6A, FAM193A, GLUL, TBK1, KMT2A, CELF1, KRT6B, TPR, DDX1, YARS1, SAFB2, SEC16A, H4C1, KIF11, ABCF2, VIPAS39, CUX1, SETD1A, H3C1, IRAK1, ALDH1A2, TFRC, SAP130, MEPCE, RPL14, LTV1, NOC3L, MRPS22, SPRTN, HNRNPAB, CHORDC1, MIOS, HK1, SLC4A1AP, PSAT1, GATAD2B, EIF5, PCBP1, CDKN2AIP, SPDL1, TRIP13, ATP5PO, MTRR, USO1, DDX23, CISD2, PYCR3, CNOT4, PRRC2A, UQCR10, SNX17, MTDH, AMOT, RPS29, ALDH18A1, MRTO4, LIMA1, RAB1A, SRRM2, CORO1B, RPS12, SPTAN1, NSFL1C, DCXR, CNN3, HNRNPL, AGO3, MYO1C, PSMD1, LARP4, HDAC2, NAA15, TMEM33, YWHAZ, SRSF11, SMARCA5, LRATD2, RPL13, NMD3, IPO4, SBSN, NEMF, ATP2B1, PFKM, BOP1, ARFIP1, DSC3, NIPSNAP2, TGM3, TAF2, CD2AP, LRRC47, NOP58, BCAP31, RAVER1, MAP2K2, KIDINS220, EIF2A, PDXDC1, NOP56, ZFAND5, HAUS6, TIMM44, MRPL43, CAPRIN1, RBM10, COPS5, ZNF22, PPP1CB, RPL34, ELAVL1, SUCLA2, RBM12, STEEP1, HSDL1, SF3B1, PKM, HAX1, RPS2, ACO2, GTF3C2, CTU1, EMD, NEFM, DCUN1D5, RNF113A, ACOT9, MYH9, SLC25A6, RPAP3, ZNF629, POF1B, BCR, GDI2, CALD1, FLII, AGO2, HUWE1, AP1G1, CCAR1, PHB2, EIF4E2, SPEN, CPSF7, ANAPC1, PUF60, NAMPT, SNX3, HSDL2, GOPC, WDR44, MYL6, CAST, GPHN, PTCD3, FKBP3, ARCN1, RTF1, PDLIM5, DNTTIP2, CKB, NPM1, SRSF7, ACSL3, RPL35A, DNMT1, UQCRC1, TJP2, SERPINA12, CLIC1, ENAH, REPS1, SEC24C, PYGL, PWP2, SNCA, GLOD4, PPP2R5D, TARS2, ZC3H18, COL22A1, IDH3A, TIMM50, PHB1, SNAP29, AGO1, TUFM, ELP3, GRWD1, TFG, PCNP, SKA3, NDUFA9, RSL1D1, MAPRE1, DSG2, DHX38, H3C15, GATAD2A, SEC61B, ABHD14B, ATXN10, PRPF6, PPP2R2A, DBN1, WDHD1, RARS1, UNC45A, CLASP2, DDX52, MRE11, MLF2, PCMT1, U2AF2, TES, SNW1, NUDT5, BCLAF1, POLD3, RNF40, MCM4, NUP160, GATD3, STOML2, RRP1B, MCM6, CCT2, CAPZA1, SPART, DHX16, XPO1, NAA50, CAD, UTP15, PTGES3, ARPC1A, CCAR2, CCNB1, PFN1, CYLD, SH3D19, EIF5B, NUMB, AKAP17A, XIAP, HEATR1, MOV10, EIF3A, MACROH2A2, RAB5B, PDCD11, EIF3G, ARHGAP35, CSNK2A2, USP10, ZNF512, RPL18A, AQR, HSPA4L, YKT6, PDHA1, SF1, KPRP, PRKRA, AP1S2, SORD, NANS, SKIC2, PHAX, CCNT1, SLC25A4, KPNA2, DDX20, HDAC1, NCDN, DKC1, COPB1, SSRP1, TTC4, PTBP1, SERPINB12, CCT8, HTT, SLTM, ACTR1B, ACTR2, SFPQ, DNAJC11, CHD1, AARS1, SLC25A11, MIF, AP2A2, SCYL1, CNOT3, VPS37A, TMPO, PSMC1, ATP6V1A, RPL15, ZFYVE16, MRPL15, TRIP12, PRDX4, LIMD1, SLC25A1, NDUFA8, AIMP2, SLC3A2, KIAA1671, PPP1R12A, ARAF, PGAM1, HSP90B1, RSRC1, SLC25A5, ELP1, MCM3, TXN, SCAF11, PPP1CA, WDR18, EIF3E, HINT1, RPN2, DARS2, EIF3I, RUVBL2, OGA, SASS6, WDR36, EIF4E, CHD4, GCN1, AP3D1, THRAP3, LARP7, EZR, HNRNPR, PSMB4, CACYBP, AFDN, MPG, CYFIP1, EFTUD2, DHX30, VPS26A, RPL12, GTPBP4, ARL8A, GTF2F2, SART3, C1orf198, SDHA, RAB21, AHCY, RPN1, DHX36, EPS15L1, AP3B1, NOP16, TUBB4A, PPIL1, STRAP, BUB3, CAPZB, UBTF, HSP90AB1, HBS1L, CCDC138, ENO1, TSFM, KANK1, BCCIP, PDLIM4, NARS1, CWF19L1, RBM22, SEC23A, PSMA1, EEF1A2, RRBP1, NEK1, VCPIP1, RPL24, CKAP4, RIF1, SRP54, ANXA6, PNO1, G3BP2, GTPBP1, TALDO1, ATP5F1B, SF3A1, DARS1, TNRC6B, ELP4, PDAP1, RPL37A, ARID1A, TPD52L2, LPP, GSTO1, MALSU1, UBA1, TDP2, PSMC4, ATP5F1A, GIGYF2, CLIP1, NSF, BCOR, MIB1, KCTD3, RPL5, GSTP1, YTHDF2, DNAJC2, NDUFA6, RPS20, PPIL4, RBM17, EIF3B, NAP1L4, PLIN3, ZNF598, SNRPD3, TKT, PDCD5, RPL28, MRPS5, PXN, SUGP2, STAM, HADH, DCPH1, KRT19, PDLIM7, FLOT2, LRRFIP1, ZFR, KEAP1, TP53, RPS3A, LDHA, POLR2A, ADSL, NDUFA13, XRN1, ACBD3, EPB41L3, RPL9, NT5DC2, RPA1, IARS1, ARFIP2, RER1, ZC3H11A, VARS1, POLR2B, RPL7A, AGTPBP1, DDX46, SLC25A13, CHMP4B, NOL10, NXF1, RIOK1, RPS9, GTF2I, NIPSNAP1, IMPDH2, TSR1, CUL1, ARFGAP3, HSPA5, PKN1, EDC3, GAPDH, PPP6R3, SRP14, MTHFD1, CCDC47, EIF3D, PAICS, DCP1A, EPN2, LATS1, CTTN, PNN, RACGAP1, RANBP2, STX5, GSE1, PSMA4, HAT1, TRIP6, EXOSC6, MAP4K4, NOPCHAP1, TAX1BP1, RPL7, GEN1, NUP98, TPI1, WDR75, ZRANB2, SUGT1, NEDD1, DCTN2, AIFM1, GPKOW, SLC25A10, SQSTM1, KIF2C, HMGB1, DICER1, WBP11, NYNRIN, ARHGAP17, RAPH1, GSDMA, RPL35, SEH1L, TOP2B, NCLN, CROCC, PUS7, PPME1, CWC25, CDC5L, SUPT16H, SCO2, EEF2, ANXA5, LTA4H, MED1, MGST3, CAMK2D, LDHB, EIF4A1, TBL2, NUP50, PKN3, LARP4B, RPS6, PARK7, PYCR1, PABPC1, UBAP1, PSMD6, MYH10, RPL3, PRDX5, PPP4R3A, DDX10, PDLIM1, IRS4, TANC1, FH, PPWD1, HEATR5B, HNRNPF, LGALS7, FSCN1, NUDCD2, RNMT, ARPC3, PPM1G, CWC15, VIM, EIF2S1, SAMM50, RBM34, BYSL, YLPM1, CAP1, NBR1, SLC25A3, P4HB, XRCC5, WRNIP1, RPL27, TTLL12, TUBB2B, EIF3F, HNRNPH2, SART1, NUDT21, TIPRL, HSP90AA1, MRPL16, OLA1, NDC1, TUBB4B, NUFIP2, RPS18, DCD, HSPA9, HCFC1, PCCA, SCYL2, RIOK3, RRP7A, RPAP1, SMAP1, EHD1, TMEM263, RPS16, EEF1D, SAMHD1, NUB1, FLNB, NNT, FAU, CTNND1, TMOD3, SEC22B, SH3GL1, MTA1, OTUD4, PYCR2, AMER1, NKRF, RAB5C, YTHDC1, RSRC2, ZC3H14, GLO1, CMTR1, CBL, DYNC1LI1, SSR4, RAB14, DBNL, KLC1, ATXN2L, WDR43, SRCAP, SMG9, SRRT, XRN2, AP3M1, RPL21, KRR1, CKAP2, TCP1, SRPRB, SNX9, PRPSAP2, KHDRBS1, RAB7A, CBX3, PTPN23, LARS2, UBR4, PRPF19, HSD17B10, MIS18A, TJP1, PELO, HSPA4, CCDC43, ENSA, CSPP1, IQGAP1, SRSF6, MTA2, PSMD14, BPNT1, UQCRC2, GANAB, CSE1L, CYB5R3, NIFK, RIPK1, G3BP1, REPIN1, RPS17, DNM2, PHF6, HNRNPM, S100A8, DRG1, NOP14, IRAK4, FASTKD4, OAT, XAB2, MKI67, HNRNPUL1, SIMC1, CDC27, TTC9C, RO60, NOP2, ILF3, SNRPD2, NSA2, RPL23A, HNRNPU, AKAP12, RAB3GAP2, JUP, GALK1, EFHD2, SURF4, SHC1, KIF5B, LUC7L2, PAK2, YWHAQ, PRPS1, DHX29, KPNB1, UPF1, RPL30, MTREX, PANK4, ZNF207, SMARCE1, PRPF4, SNRPF, PLEC, CTCF, PRPF40A, GNL3L, ADD3, DDX39B, YEATS4, PFN2, RBM25, CAT, POLD1, AAK1, VBP1, RAD50, IPO7, PJA1, TNPO1, TTC1, UCHL1, PPAT, FLNC, RFC1, WDR46, NECAP2, EPRS1, GPATCH8, CEP350, NHLRC2, USP15, GNL3, LYPLA2, PTPN1, KPNA3, CTBP2, TRMT10C, DIS3, MRPL23, CDC37, SEC23B, COIL, SLAIN1, PKP1, CTSD, COLGALT1, RPL18, TARDBP, RECQL, SERPINH1, PSMD3, NUP188, DIMT1, FABP5, CLUH, SAV1, BCAS3, PRKAR2A, RPS13, ATP6V1H, PLK1, LUZP1, NAE1, CDC73, PABPC4, EIF3J, PARD3, CCDC50, SYNCRIP, STUB1, CLINT1, IGF2BP1, VCP, BUB1, DSP, EIF3H, RPS11, MAPRE2, TK1, BAZ1B, ARL6IP4, ARG1, PARP1, CALML5, LYPLAL1, NPM3, DEPDC7, DYNC2H1, DUT, CEP41, FBRSL1, FASN, RFC5, RUVBL1, GNB1, PPP1R10, DDX18, RPL7L1, FHL1, PLAA, ANAPC10, DFFA, CEP164, NDUFA10, PEX5, YTHDC2, UTP14A, SPTBN1, MPC2, PRPF8, GSPT1, SLC37A4, LUC7L3, CIP2A, UTP6, AP3S1, PSMD7, TTF2, CTPS1, CAPN7, ZYX, SMG7, FUBP3, ERCC6L, S100A9, GEMIN5, FLOT1, PRKDC, PFAS, SHMT2, EML4, PRKCI, RPS15A, PAPOLA, KPLCE, RPS5, CSNK1A1, AHSA1, VDAC3, NASP, FUBP1, MRI1, VDAC1, GTF3C1, PYGB, CSRP2, MCM7, GFPT1, YWHAE, COTL1, SWAP70, ALDOA, ANKRD17, RPS14, GMPS, PLS3, JPT1, DNAJC8, G6PD, RPS27, STIP1, RUFY1, PTBP3, ASNS, RBMX, ACTR3, TBL3, PIK3C2A, DRG2, DDX42, TUT4, HSD17B4, FERMT2, RBM15, SYTL4, PDCD6IP, NT5DC1, DDX27, CCDC124, STT3A, CPNE3, PTPN14, SPATA2, SLK, HSPA8, ACOT7, MYO6, RPL6, IMMT, ANXA1, ABLIM1, RANGAP1, MAGED1, CBLB, RPF1, SRP72, SLC1A5, MCM2, YAP1, IGBP1, HSPH1, TRMT1L, FTSJ3, COPB2, MCCC1, EXOSC4, MPP1, TACO1, CCT6A, LIG3, NONO, SDCBP, POLDIP2, BLMH, SRA1, RPF2, MED15, RNF2, MDN1, TM9SF3, PRP4K, MYCBP2, RPS19, TBCE, DHCR7, CASP14, EIF2D, DPH7, THOC2, DDX24, OTUB1, ATXN2, CAPNS1, RTRAF, MRPL19, SRSF3, RHEB, NOL9, ANXA7, MGST1, GNAS, DCAF13, SMAP2, PUM1, TUBA1C, TRIM28, ABCF3, GOT2, HNRNPK, UBA6, OTUD3, MT-CO2, DLD, CFL1, PSMG1, KARS1, EIF4B, ILF2, AP1B1, HSPB1, RABL6, TCERG1, SUB1, HNRNPH1, EIF3L, IDI1, TLN1, SNRPA1, FAM120A, ATAD3B, MAP7D3, NUDT1, UGP2, ARHGAP1, STRIP1, NAV1, NPEPPS, FUS, LARP1, CCDC102A, TAB1, RPS7, AAAS, NUP153, SEC11A, SERBP1, EGLN1, RPS27A, OBSL1, USP7, ZNF280C, CPSF6, ABCF1, CAPZA2, VDAC2, IGF2BP2, FEN1, PPA1, RALY, RBM39, EIF4ENIF1, CTU2, CC2D1A, ACAT1, PSMC3, SECISBP2, CLCC1, CFAP36, ETFA, PSIP1, CHMP2B, SENP2, TUBA1B, WASL, EIF4A3, MACROH2A1, UBE2M, PRPF3, IPO8, SMCHD1, NAP1L1, PGK1, ARL6IP5, EIF4G1, LRRC59, PRDX6, DHX37, TCEA1, NEFL, CNOT10, ABCB7, PALLD, TNIP1, ABI1, MRPS34, FXR1, ACACA, ANKHD1, RPS3, UBE2T, KHSRP, AASDHPPT, SBDS, TMED10, FANCI, RPL31, NOB1, CEP85, RPL38, DEK, POLR1C, AP1M1, CUL4B, PAPSS1, AKAP11, PDHB, TUBB6, UBE2O, RPL10A, TWF2, YWHAH, PRPF38B, HNRNPA2B1, NDUFS7, TAB2, RNF25, POP1, SYAP1, RNH1, RCC1, SERPINB3, SF3B3, TSN, HNRNPD, HNRNPA0, HP1BP3, DDX47, PDIA3, UBAP2, MRPL38, DIAPH1, SREK1IP1, TXNDC9, HNRNPH3, BLVRA, CCT5, DHX8, DDX31, DSG1, CANX, KLHL9, ESYT2, IRGQ, WARS1, PSMC2, RPS25, DDX6, SLC29A1, PRDX2, COPA, SEC24B, BRD2, SH3PXD2B, ACO1, SNRNP200, PFKFB2, RPL23, MRPS27, ABCE1, ORC2, CHUK, KANK2, GFM1, MYBBP1A, PPP1R13L, USP5, DPH5, TEX10, RANBP1, GART, FXR2, STOM, ELAC2, SNX6, HNRNPA3, PLEKHA5, UBAP2L, CASP3, CCT7, HELLS, TECR, SUCLG1, CORO1C, GGA1, ADAR, NOSIP, HSPD1, NCOR1, CDK4, AHCTF1, PRRC2C, RAN, DOCK7, RPS8, EIF4A2, API5, NUP214, ARFGAP2, CLTC, ANLN, MRPL45, PFDN2, CNN2, MAP4, HYOU1, DCAF7, ALYREF, SHTN1, CCT4, VCL, PIK3R4, MB21D2, RACK1, FKBP4, IST1, CDK5, ZMAT2, CTNNB1, N4BP1, COMMD8, RBM26, PELP1, CKAP5, RPS23, RDX, CBR1, AMPD2, DDX17, FDPS, TCF25, SAFB, HELZ, EIF2AK2, CEP55, TFIP11, RPL32, AIMP1, MDH2, CLPB, DNAJB6, ATP5MG, TMEM160, PDIA6, AP2M1, EIF2S2, DCTN4, WIPI2, RAB3GAP1, HADHB, ATP5F1C, VPS33A, BIRC6, CSDE1, HDLBP, MFAP1, ESYT1, KIF14, DSC1, ZCCHC14, TGM1, EBNA1BP2, SRP68, ZCCHC17, TOR1AIP1, ARFGAP1, FARSA, ZNF326, NRBF2, SF3A2, EIF3M, NFX1, EDF1, HDHD5, FAM222B, DIDO1, RRM2, SNX4, CEP170, TPX2, EDC4, DHFR, RAB10, PTPN11, MDC1, CNOT2, PJA2, BRCC3, NSDHL, STAU1, RBBP7, NCAPH, PKN2, PQBP1, NUP107, RPL27A, WDR33, ZC3H13, SPAG9, GPBP1L1, LMNA, AZI2, CDC25C, PATL1, BAG3, ZC3H15, FAR1, PSMA6, TRIM9, NCAPD3, MAP1B, RPL22, RBM28, RPS28, RBM27, GAPVD1, STT3B, PCNA, XRCC6, CDK12, EEF1B2, EIF4G3, HACD3, BAZ1A, HLTF, ACOT13, LASP1, DNAJA1, TP53BP1, PPIA, WDR3, MRPS31, KHNYN, PBDC1, PDS5A, LSG1, TWF1, MID1, EIF2B4, DNAJC9, RPL4, TTK, CNOT8, MRPS12, RCC2, LRBA, ARF5, SNRPD1, DYNC1H1, ACIN1, UBA2, TBC1D15, NCBP2, MSH2, VAPA, GTF3C3, FCF1, SFXN1, RNPS1, MTR, DLGAP5, RPSA, ZC3HAV1, FARSB, U2SURP, GPI, PUM3, GSK3A, LZIC, PSMC6, PGD, NUP205, PAK4, MEIOC, APRT, TCOF1, DPYSL2, ADNP, SMC2, IARS2, MRPL13, DNAJB1, MRPS9, DNM1L, ROCK2, KPNA1, MSH6, RANBP3, PSMA3, NUDC, GRK2, TYMS, NUP37, DDX50, CDK2, AZGP1, ZFAND6, PSMD4, NAT10, CCT3, TRAP1, EIF4H
